Source: Rummagene, which extracts columns of genes from supplementary tables. Genes are given as human symbols even where the study used another organism, and not in the table's order.

Genes (10): EGFR, HSP90AA1, SRC, GAPDH, MAPK14, GSK3B, HRAS, AKT1, MMP9, CASP3
Column: fphar-16-1571480.nxml-TABLE_2-Target

Genes (15): CPS1, MAT1A, PAH, PPAT, GPX1, APOC3, ALDOB, APOA1, BCL2L1, SELENOK, BHMT2, GLYCTK, APOM, HAAO, APOA2
Column: fphar-16-1571480.nxml-TABLE_3-Gene

Genes (65): EHMT2, FBP1, EHMT1, NOS3, CA14, DNMT1, HSPA1A, PRMT1, AMD1, MAPKAPK2, CA1, P2RY12, NOS1, SETD7, IDO1, SETD2, CARM1, ADCY10, ADAM17, RNASE1, CHAT, HLCS, FHIT, ADORA2A, EIF4E, AHCY, KMT2A, IMPDH1, DTYMK, ENPP1, EZH2, HSPA5, IMPDH2, MCL1, CD38, AKT1, MMP2, SRC, DPP4, ADORA2B, HPRT1, CA2, P2RY1, CA12, DOT1L, PDCD4, GAPDH, EGFR, SLC29A1, ADORA3, ADK, TYMS, SMS, ADORA1, RNASEL, NOS2, SETDB1, DNMT3B, HSPA8, AR, P2RY11, ADA, PNMT, BCHE, CA9
Column: Supplementaryfile1.docx-0-Target

Genes (65): GPR17, PDE4B, AZGP1, HSP90AA1, C1R, PLAU, TERT, AMY1C, ADCY5, EP300, PAX8, PDPK1, MMP9, AMY1B, CTSK, PRKACA, CDK2, OGT, GSK3B, PDE3B, GGPS1, PRKAG1, POLG, PRKAB1, PLCG1, PNP, PYGL, TYMP, FDFT1, RHOA, RHEB, AMY1A, BMP7, CSNK2A1, LDHB, PAH, POLB, PDHB, TREM1, PIM1, CHEK1, RAB5A, MAN1B1, GRK1, RNASE4, MAP3K7, CCNA2, NR2F2, MAPK1, HK1, LCK, NPEPPS, MMP8, AMY2A, ADH1A, CTSB, P2RY2, RAC1, PRMT7, PGD, CDC42, ISG20, AHCYL1, TRPM2, HSD17B1
Column: Supplementaryfile1.docx-0-Target_1

Genes (65): PTK2, REG1A, TPI1, CD209, EPHA2, LGALS3, INSR, GSTO1, F2, PCK1, REN, ARG1, NMNAT1, KIT, PDE5A, ALDOA, FGFR1, RAB9A, ARG2, ABO, DHFR, SHMT1, ARHGAP1, APRT, GSR, SERPINA1, CCL5, NNT, MTHFD1, CLK1, IL2, BCAT2, OTC, CYP2C9, PKLR, AK1, GSTA1, TPH1, TK1, CHIT1, B3GAT1, PLEKHA4, FABP4, MAPK14, SELP, SULT1E1, CTSS, RAB11A, ELANE, PTPN1, HCK, BIRC7, PDE4D, SULT1A1, MMP12, HRAS, STAT1, TRDMT1, SULT2B1, MMP1, MMP3, AKR1B1, ZAP70, ERI1, PAPSS1
Column: Supplementaryfile1.docx-0-Target_2

Genes (49): MAOB, TGFB2, GMPR2, OAT, RAF1, ABL1, KIF11, CASP3, WARS1, BACE1, SULT2A1, MAPK12, GART, MAPK10, ARF4, F10, GSTP1, F7, HNMT, RND3, MME, SELE, RAN, FOLH1, GSTM2, CASP1, GP1BA, FGG, G6PD, AKT2, BTK, F11, HADH, NR3C1, XIAP, FKBP1B, GSTM1, PMS2, NT5M, DAPK1, TPSB2, KAT2B, CLEC4M, GCK, PCMT1, GLTP, HMGCR, KDR, ACAT1
Column: Supplementaryfile1.docx-0-Number_4; Supplementaryfile1.docx-0-Target_3

Genes (19): APOC3, APOA2, MMP9, CASP3, HRAS, GSK3B, APOA1, MAPK14, SRC, APOM, CPS1, HSP90AA1, GAPDH, AKT1, BHMT2, MAT1A, ALDOB, PAH, EGFR
Column: Supplementaryfile1.docx-4-Targets; Supplementaryfile1.docx-5-Targets

Paper: PMC12116500
